Gene lists read by software from the paper's tables and supplementary files (Rummagene). Names were converted to human gene symbols, whatever the organism studied; row order is not kept.

Genes (2038): AAMP AARS1 AATF ABCE1 ABCF1 ABCF2 ABCF3 ABCG2 ABI1 ABLIM1 ABT1 ACACA ACADVL ACAN ACAT1 ACAT2 ACIN1 ACLY ACO1 ACO2 ACOT7 ACP1 ACSL3 ACTB ACTBL2 ACTG1 ACTL6A ACTN1 ACTN4 ACTR1A ACTR2 ACTR3 ADAMTS1 ADAMTS4 ADAMTS5 ADAMTSL4 ADD1 ADD2 ADH5 ADM ADSL AEBP1 AFAP1 AFAP1L1 AFAP1L2 AFDN AGO2 AHCY AHNAK AHSA1 AIF1L AIFM1 AIMP1 AIMP2 AIP AK1 AK2 AKAP12 AKAP9 AKR1A1 AKR1B1 AKR1B10 AKT2 AKTIP ALDH1A3 ALDOA ALDOC ALKBH5 ALYREF AMPD2 AMY1A ANGPT1 ANK2 ANK3 ANKFY1 ANKHD1 ANKRD17 ANKS1A ANLN ANP32B ANP32E ANPEP ANXA1 ANXA11 ANXA2 ANXA5 ANXA6 ANXA7 ANXA8 AP1B1 AP1G1 AP1M1 AP1S1 AP1S2 AP2A1 AP2A2 AP2B1 AP2M1 AP2S1 AP3M1 AP3S2 APC APEH APEX1 API5 APOBEC3C APPL1 AQP1 ARAP1 ARCN1 ARF4 ARF6 ARFGAP3 ARFGEF1 ARFGEF2 ARGLU1 ARHGAP21 ARHGAP24 ARHGAP31 ARHGAP35 ARHGDIA ARHGEF1 ARHGEF11 ARHGEF2 ARHGEF6 ARHGEF7 ARL1 ARL15 ARL2 ARL8B ARMC1 ARPC1B ARPC2 ARPC3 ARPC4 ARPC5 ARPC5L ARPP19 ASAP2 ASB9 ASCC1 ASCC3 ASF1A ASF1B ASNS ASPSCR1 ATAD3A ATG101 ATG4B ATG7 ATIC ATP1A1 ATP1B1 ATP2A2 ATP2B1 ATP5F1A ATP5F1B ATP5F1C ATP6V0A1 ATP6V0D1 ATP6V1A ATP6V1C1 ATP6V1D ATP6V1E1 ATP6V1H ATR ATXN10 ATXN2 AUP1 AURKA AURKAIP1 BAG1 BAG2 BAG6 BAIAP2 BASP1 BAX BAZ1B BAZ2A BCAP31 BCAR1 BCAS2 BCL7C BCLAF1 BIRC6 BLVRA BMP1 BMP2K BOP1 BRCC3 BRIX1 BRK1 BROX BSG BST2 BTF3L4 BUB3 BUD23 BUD31 BYSL BZW1 BZW2 C19orf53 C1QBP C3 C6 C8orf33 CAB39 CACYBP CAD CALD1 CALM1 CALR CALU CAMK2D CAMK2G CAMSAP2 CAND1 CAND2 CAP1 CAPN2 CAPN6 CAPZA1 CAPZA2 CAPZB CARM1 CAV1 CBFB CBL CBR1 CBR3 CBX1 CBX3 CBX5 CBX8 CCDC124 CCDC136 CCDC22 CCDC59 CCDC80 CCDC86 CCDC9 CCL20 CCN1 CCN2 CCNB1 CCNK CCT2 CCT4 CCT5 CCT6A CCT7 CCT8 CD2AP CD44 CD59 CDA CDC27 CDC37 CDC42BPA CDC42BPB CDC5L CDC73 CDH11 CDH2 CDH3 CDIPT CDK4 CDK7 CDKN2A CDKN2AIP CDON CDV3 CELF1 CELF2 CEP131 CEP170 CEP350 CFDP1 CFL1 CFL2 CGGBP1 CGNL1 CHCHD3 CHD1 CHD3 CHERP CHM CHMP1A CHMP2A CHMP2B CHMP3 CHMP4B CHMP5 CHMP6 CHORDC1 CHTOP CIAO1 CIAO2B CIAPIN1 CIP2A CIRBP CKAP4 CKAP5 CLASP1 CLASP2 CLIC1 CLIC4 CLIC5 CLINT1 CLIP1 CLNS1A CLTA CLTB CLTC CMPK1 CMSS1 CNBP CNN1 CNN2 CNN3 CNNM4 CNOT1 CNOT11 CNOT12 CNOT2 CNOT7 CNOT8 CNOT9 CNP COL11A1 COL12A1 COL14A1 COL16A1 COL18A1 COL19A1 COL1A1 COL1A2 COL2A1 COL3A1 COL4A1 COL4A2 COL5A1 COL5A2 COL6A1 COL6A2 COL6A3 COL8A1 COLGALT1 COMMD7 COMT COPA COPB1 COPB2 COPE COPG1 COPS2 COPS3 COPS4 COPS5 COPS6 COPS7A COPS8 CORO1B CORO1C COX4I1 COX6C CPNE1 CPSF2 CPSF3 CPSF6 CPSF7 CRCP CRIP2 CRK CRKL CRNKL1 CRYAB CS CSDE1 CSE1L CSK CSNK1A1 CSNK1D CSNK1E CSNK2A1 CSNK2B CSPG4 CSRP1 CSRP2 CSTB CSTF2 CTH CTNNA1 CTNNB1 CTNNBL1 CTNND1 CTPS1 CTPS2 CTTN CTTNBP2NL CUL1 CUL4B CXCL10 CXCL12 CYFIP1 CYGB CYRIB DAB2 DAB2IP DAPK3 DARS1 DBN1 DBNL DBR1 DCAF7 DCPS DCTN1 DCTN2 DCTN3 DCTN4 DCUN1D1 DDAH1 DDX1 DDX17 DDX18 DDX21 DDX23 DDX27 DDX31 DDX39B DDX3X DDX41 DDX42 DDX47 DDX49 DDX5 DDX50 DDX55 DDX56 DDX6 DECR1 DENND2B DES DHX15 DHX16 DHX30 DHX36 DHX37 DHX38 DHX40 DHX9 DIAPH1 DIMT1 DIP2B DIS3 DKC1 DLAT DLD DLG1 DLG3 DLST DMD DNAAF5 DNAJA3 DNAJB1 DNAJB11 DNAJB4 DNAJB6 DNAJC13 DNAJC3 DNAJC7 DNAJC8 DNAJC9 DNM1L DNM2 DNMT1 DNPEP DOCK7 DPM1 DPY30 DPYSL2 DRG1 DST DSTN DTX3L DUSP3 DYNC1H1 DYNC1I2 DYNC1LI1 DYNC1LI2 DYNLL1 DYNLL2 DYNLT1 DYNLT3 DYRK1A EBNA1BP2 ECHS1 ECM1 ECPAS EDC4 EDF1 EEA1 EED EEF1A1 EEF1B2 EEF1D EEF1E1 EEF2 EFEMP2 EFHD2 EFR3A EFTUD2 EHBP1 EHD2 EHD4 EIF1 EIF1AX EIF2A EIF2B1 EIF2B5 EIF2S1 EIF2S2 EIF2S3 EIF3B EIF3F EIF3G EIF3H EIF3I EIF3J EIF3K EIF3M EIF4A1 EIF4B EIF4E EIF4ENIF1 EIF4G3 EIF4H EIF5 EIF5A EIF5B ELAVL1 ELN ELOB ELOC ELP1 ELP3 EMD EMG1 EMILIN1 EMILIN2 ENAH ENO1 ENO3 ENY2 EPB41 EPB41L1 EPB41L2 EPB41L3 EPHA3 EPN1 EPRS1 EPS15 EPS15L1 EPS8 ERBIN ERC1 ERH ERLIN1 ERLIN2 ERP44 ESD ESPL1 ESYT1 ETF1 EVL EWSR1 EXOC3 EXOC4 EXOC6B EZR FADD FAF1 FAF2 FAM32A FARP1 FARSA FARSB FASN FAU FBL FBLIM1 FBLN1 FBLN2 FBN1 FBN2 FBXL8 FDFT1 FDPS FEN1 FERMT2 FERMT3 FGB FGF2 FGG FHL1 FHL2 FHL3 FHOD1 FIBP FKBP10 FKBP15 FKBP1A FKBP2 FKBP3 FKBP4 FKBP9 FLII FLNA FLNB FLNC FLOT1 FLOT2 FLT1 FMNL2 FMNL3 FN1 FNTA FNTB FRG1 FRMD4A FSCN1 FTSJ3 FUBP1 FUBP3 FUS FXR2 G3BP1 G3BP2 GABPA GAK GAPVD1 GAR1 GARS1 GART GAS2 GAS7 GATAD2A GATAD2B GBF1 GBP2 GCC2 GCLM GCN1 GDI1 GDI2 GEMIN2 GEMIN4 GEMIN5 GET4 GFPT1 GFUS GGA2 GID8 GIGYF2 GIT1 GIT2 GLIPR2 GLO1 GLOD4 GLRX GLRX3 GLS GLUD1 GLYR1 GNA11 GNA13 GNAI2 GNAI3 GNAO1 GNAQ GNB1 GNB4 GNL1 GNL2 GNL3 GNL3L GNPDA1 GNPNAT1 GOLGA4 GOLGB1 GOLPH3 GORASP2 GPD1L GPD2 GPHN GPI GPS1 GPX4 GRB10 GRB14 GRB2 GRN GRWD1 GSK3B GSN GSPT1 GSR GSS GSTK1 GSTM3 GSTO1 GSTP1 GTF2B GTF2I GTF2IRD1 GTPBP4 GTSE1 GULP1 H1-0 H1-1 H1-10 H1-2 H1-4 H1-5 H1-6 H2AC1 H2AC21 H2AX H2AZ2 H2BC11 H2BC12 H3-3A H3C2 HADHA HADHB HARS1 HAUS1 HBA1 HDAC1 HDAC7 HDGF HEATR1 HEATR3 HECTD1 HELLS HERC2 HGF HGH1 HGS HIP1 HIP1R HIVEP2 HK2 HLA-DRB1 HMGA1 HMGA2 HMGB1 HMGB2 HMGB3 HMGN2 HNRNPA0 HNRNPA1 HNRNPA2B1 HNRNPA3 HNRNPAB HNRNPC HNRNPD HNRNPDL HNRNPF HNRNPH1 HNRNPH2 HNRNPH3 HNRNPK HNRNPL HNRNPLL HNRNPM HNRNPR HNRNPU HNRNPUL2 HOOK3 HP1BP3 HPCAL1 HPRT1 HSD17B11 HSD17B4 HSPA14 HSPA1A HSPA1L HSPA2 HSPA4 HSPA4L HSPA5 HSPA8 HSPA9 HSPB1 HSPBP1 HSPG2 HSPH1 HTRA1 HUWE1 HYOU1 HYPK IARS1 IDH1 IDH3B IFRD1 IGF2 IGF2BP1 IGF2BP3 IGF2R IGFBP2 IGFBP3 IGFBP4 IGFBP5 IGFBP6 IGFBP7 IK IKBIP IKBKB IKBKG ILF2 ILF3 ILK IMMT IMP4 IMPDH1 IMPDH2 INA INPPL1 INTS10 IPO4 IPO5 IPO7 IPO8 IPO9 IQGAP1 IQGAP2 IQGAP3 IRF2BP2 IRF2BPL IRS1 IRS2 ISG20L2 IST1 ITCH ITGA2 ITGA3 ITGA4 ITGA5 ITGA6 ITGAV ITGB1 ITGB3 ITGB4 ITGB5 ITPR3 ITPRID2 ITSN1 ITSN2 IVNS1ABP JAK1 KANK1 KANK2 KARS1 KAT2B KATNB1 KCNAB2 KDELR2 KHDRBS1 KIAA1217 KIDINS220 KIF13B KIF14 KIF15 KIF16B KIF1C KIF22 KIF23 KIF2A KIF2C KIF3B KIF5C KIN KIRREL1 KLC1 KLC2 KLHDC4 KNTC1 KPNA1 KPNA2 KPNA3 KPNA4 KPNB1 KRAS KRR1 KRT1 KRT10 KRT18 KRT19 KRT2 KRT31 KRT5 KRT71 KRT81 KTN1 LAMA2 LAMA5 LAMB1 LAMB2 LAMC1 LAMP1 LAMTOR1 LAP3 LARP4 LARP4B LARP7 LARS1 LASP1 LBP LBR LCP1 LDHA LDHB LENG1 LGALS1 LGALS3 LGALS8 LIG1 LIMA1 LIMS1 LIMS2 LIN7C LLPH LMAN2 LMCD1 LMNA LMNB1 LMNB2 LMO7 LONP1 LONP2 LOX LOXL1 LOXL2 LOXL4 LPP LPXN LRPPRC LRRC1 LRRC15 LRRC47 LRRC59 LRRFIP1 LRRFIP2 LRWD1 LSM12 LSM14A LSM3 LSM4 LSM7 LSM8 LTBP1 LUC7L LUC7L2 LUC7L3 LYAR LYN LZTFL1 MACF1 MACROH2A1 MACROH2A2 MAGEA4 MAGED2 MAGOH MAGOHB MAK16 MAN2C1 MAP1B MAP1S MAP2K2 MAP2K3 MAP2K4 MAP4 MAP4K4 MAP7D1 MAPK1 MAPRE1 MAPRE2 MARCKS MARCKSL1 MARK2 MARS1 MAT2A MAT2B MATN2 MATR3 MBNL1 MBP MCM2 MCM3 MCM6 MDH1 MDH2 MDK MECP2 MED23 MEGF6 MELK METAP2 MICU2 MIF MKI67 MLST8 MME MMGT1 MMP1 MMP2 MMS19 MOB1B MOB4 MOCS3 MORF4L1 MORF4L2 MOV10 MPDZ MPG MPHOSPH10 MPP1 MPRIP MPZ MRGBP MRM3 MRPL11 MRPL15 MRPL20 MRPL39 MRPL49 MRPS11 MRPS15 MRPS16 MRPS21 MRPS23 MRPS28 MRPS34 MRTO4 MSH6 MSI2 MSN MT-CO2 MTA1 MTAP MTCL1 MTHFD1 MTMR6 MTPN MTREX MTX1 MTX2 MVB12A MVP MYADM MYBBP1A MYD88 MYEF2 MYG1 MYH1 MYH10 MYH11 MYH14 MYH2 MYH9 MYL12A MYL12B MYL6 MYL6B MYL9 MYLK MYO1B MYO1C MYO1D MYO1E MYO5A MYO6 MYO9B MYOF NAA10 NAA15 NAA16 NACA NAGK NAP1L1 NAP1L4 NAPA NAPG NAT10 NCAPD2 NCAPG NCAPH NCBP1 NCBP2 NCK1 NCK2 NCKAP1 NCKIPSD NCOA5 NDRG1 NDUFA9 NDUFB7 NDUFS3 NECAP2 NEFM NELFB NELFCD NF1 NFIC NFKB2 NHP2 NID1 NID2 NIFK NIN NIP7 NLE1 NME1 NMT1 NOB1 NOC2L NOC4L NOL12 NOL7 NOLC1 NONO NOP16 NOP2 NOP53 NOP56 NOP58 NPEPPS NPLOC4 NPM1 NQO1 NR2F2 NRAS NSF NSFL1C NSUN2 NT5C2 NT5E NTMT1 NTN4 NTPCR NUBP2 NUCLEOLIN NUDC NUDT16L1 NUDT21 NUDT3 NUDT5 NUFIP2 NUMA1 NUP133 NUP155 NUP160 NUP205 NUP210 NUP43 NUP50 NUP54 NUP85 NUP93 NXF1 NXF2 NXT1 OAT OGA OGDH OGT OLA1 ORC2 OSBPL9 OSGEP OSTF1 OTUB1 OTUD6B OTUD7B OXSR1 P3H1 P3H4 P4HA2 P4HB PA2G4 PABPC4 PABPN1 PACS1 PACSIN2 PAFAH1B1 PAFAH1B2 PAICS PAIP1 PAK1 PAK1IP1 PAK2 PAK4 PALLD PANK4 PARD3 PARG PARK7 PARP1 PARP2 PARP3 PARP9 PARVA PARVB PAWR PCBD1 PCBP2 PCID2 PCK2 PCLAF PCM1 PCMT1 PCNA PCNP PCNT PCOLCE PCYT1A PDAP1 PDCD10 PDCD11 PDCD5 PDCD6IP PDCL3 PDE12 PDE6D PDGFRB PDHB PDIA3 PDIA6 PDLIM1 PDLIM4 PDLIM5 PDLIM7 PDRG1 PDS5A PDS5B PDXDC1 PDXK PEA15 PEBP1 PELP1 PES1 PEX14 PFDN2 PFKL PFKM PFKP PGAM1 PGAM5 PGD PGK1 PGLS PGM2 PHB1 PHGDH PHLDA3 PHLDB1 PHLDB2 PI4KA PICALM PIK3C2A PIK3CA PIK3CB PIK3R2 PIK3R4 PIN1 PIP4K2C PITPNA PITPNB PKM PKN1 PKN2 PKP2 PKP4 PLA2G4A PLAC9 PLAT PLCG1 PLEC PLEKHA2 PLGRKT PLIN3 PLK1 PLOD1 PLOD2 PLOD3 PLP2 PLPP2 PLPP3 PLRG1 PLS3 PML PMVK PNKP PNN PNO1 POLD1 POLD2 POLDIP2 POLDIP3 POLR1C POLR1D POLR2A POLR2B POLR2C POLR2D POLR2G POLR2H POP1 POR PPA1 PPAN PPFIA1 PPFIBP1 PPIA PPIB PPID PPIH PPM1F PPME1 PPP1CA PPP1CB PPP1CC PPP1R12A PPP1R12C PPP1R18 PPP1R7 PPP1R9B PPP2CA PPP2CB PPP2R1A PPP2R1B PPP2R2A PPP2R5A PPP2R5C PPP2R5D PPP3CA PPP4C PPP5C PPP6C PRC1 PRDX1 PRDX3 PRDX4 PRDX5 PRDX6 PRELP PREX1 PRIM1 PRKAA1 PRKACB PRKAG1 PRKAR1A PRKAR2A PRKAR2B PRKCB PRKCD PRKCI PRKD3 PRMT1 PRMT3 PRMT5 PRNP PRPF19 PRPF3 PRPF31 PRPF4 PRPF40A PRPS2 PRRC2A PRRX1 PRSS23 PSAT1 PSIP1 PSMA2 PSMA4 PSMA5 PSMA6 PSMB1 PSMB2 PSMB3 PSMB4 PSMB5 PSMB7 PSMB9 PSMC1 PSMC3 PSMC4 PSMC5 PSMC6 PSMD1 PSMD10 PSMD11 PSMD12 PSMD13 PSMD14 PSMD2 PSMD3 PSMD4 PSMD5 PSMD6 PSMD7 PSMD8 PSMD9 PSME2 PSME3 PSMG1 PSMG2 PSPC1 PSPH PTBP1 PTBP3 PTGES3 PTK2 PTP4A1 PTP4A2 PTPA PTPN1 PTPN11 PTPN12 PTPN2 PTPN23 PTPN9 PTPRA PTPRK PTPRS PUF60 PUM1 PUM3 PURA PURB PUS7 PXK PXN PYCR3 PYGB PYM1 PZP QARS1 QDPR QKI QPCTL RAB10 RAB11A RAB18 RAB1A RAB31 RAB32 RAB35 RAB3GAP1 RAB5A RAB5B RAB5C RAB7A RABEP1 RABEP2 RAC1 RACGAP1 RAD21 RAE1 RAI14 RALA RALY RANBP1 RANBP2 RANGAP1 RAP1A RAP1B RAP1GDS1 RAP2B RAPGEF1 RARS1 RASA1 RASA3 RASAL2 RAVER1 RBBP4 RBBP7 RBFOX1 RBM10 RBM14 RBM15 RBM17 RBM19 RBM25 RBM28 RBM3 RBM34 RBM39 RBM4 RBM42 RBM8A RBMX RBP1 RCC1 RCC2 RDX REEP6 RFC1 RGCC RHEB RHOA RHOC RHOG RIN1 RIOK2 RIOX1 RIPK3 RNF213 RNH1 RNMT ROCK1 ROCK2 RPA1 RPA2 RPAP3 RPF2 RPIA RPL10 RPL10A RPL12 RPL13A RPL14 RPL15 RPL17 RPL18 RPL19 RPL21 RPL22 RPL22L1 RPL23 RPL23A RPL24 RPL26 RPL27 RPL27A RPL28 RPL29 RPL31 RPL32 RPL35 RPL36 RPL37A RPL38 RPL4 RPL5 RPL6 RPL7 RPL7A RPL7L1 RPL8 RPL9 RPLP0 RPLP2 RPN1 RPRD1B RPS10 RPS11 RPS14 RPS15 RPS15A RPS16 RPS17 RPS23 RPS24 RPS25 RPS26 RPS27 RPS4X RPS6 RPS6KA3 RPS6KA4 RPS7 RPS8 RRAD RRAGA RRBP1 RRM1 RRM2 RRP12 RRP8 RRP9 RRS1 RSL1D1 RSU1 RTCA RTCB RTN4 RTRAF RUVBL1 RUVBL2 S100A10 S100A11 S100A16 S100A9 SACS SAP18 SAP30BP SARM1 SARNP SARS1 SART1 SBDS SCAF11 SCFD1 SCRIB SCUBE3 SDAD1 SDF2L1 SEC11A SEC22B SEC23A SEC23B SEC23IP SEC24A SEC24C SEC31A SEC61A1 SEC61B SEH1L SEMA3A SEMA3B SEMA3F SEPTIN11 SEPTIN2 SEPTIN5 SEPTIN6 SEPTIN7 SEPTIN8 SEPTIN9 SERBP1 SERPINE1 SERPINE2 SERPINF1 SERPINH1 SET SF1 SF3A2 SF3A3 SF3B1 SF3B5 SFN SFPQ SFXN3 SGCD SH2B1 SH3BP1 SH3GL1 SH3GLB1 SH3KBP1 SH3PXD2A SH3PXD2B SHCBP1 SHROOM2 SIPA1L2 SIRT2 SKIC2 SKIC8 SLAIN2 SLC25A11 SLC25A5 SLC25A6 SLC2A1 SLC3A2 SLTM SMAD2 SMAD3 SMARCA4 SMARCB1 SMARCC1 SMARCD2 SMC2 SMC3 SMC4 SMG1 SMNDC1 SMR3B SMS SMTN SMU1 SNAP23 SNAPIN SND1 SNF8 SNIP1 SNRNP40 SNRNP70 SNRPA SNRPB SNRPC SNRPD3 SNRPE SNRPN SNTB1 SNTB2 SNU13 SNW1 SNX1 SNX12 SNX17 SNX18 SNX27 SNX3 SNX5 SNX9 SOD1 SON SORBS1 SORBS2 SORBS3 SPAG9 SPC24 SPCS2 SPECC1L SPIN1 SPR SPRY4 SPTAN1 SPTBN1 SPTBN2 SQSTM1 SRC SRGAP2 SRI SRM SRP14 SRP54 SRP68 SRP72 SRPK1 SRPK2 SRRT SRSF1 SRSF10 SRSF3 SRSF9 SSB SSRP1 ST13 STAG1 STAG2 STAM2 STAT1 STAT3 STAT6 STIP1 STK24 STK3 STK38 STMN1 STOM STOML2 STON2 STRAP STRIP1 STRN STRN3 STRN4 STT3A STUB1 STX4 STXBP3 SUB1 SUGT1 SUN1 SUN2 SUPT4H1 SUPT5H SURF6 SVEP1 SVIL SWAP70 SYMPK SYNCRIP SYNE1 SYNM SYNPO TAB1 TAF15 TAF9 TAGLN TAGLN2 TALDO1 TANC1 TARDBP TARS1 TBC1D15 TBC1D5 TBCB TBCD TBCE TBL3 TCEA1 TCF25 TCOF1 TCP1 TES TFCP2 TFPI TFRC TGFB1 TGFB1I1 TGFB2 TGFBI TGM2 THBS1 THBS2 THOC1 THOC2 THOC3 THOC5 THOC6 THRAP3 TIA1 TIAL1 TIMM50 TIMP2 TIMP3 TINAGL1 TIPRL TJP1 TJP2 TK1 TKT TLN1 TLR9 TMA16 TMED10 TMED4 TMED9 TMEM43 TMOD3 TMPO TNC TNFAIP6 TNFRSF11B TNPO1 TNPO2 TNPO3 TNS1 TNS2 TNS3 TOE1 TOM1 TOM1L2 TOMM20 TOMM34 TOMM70 TOP1 TOP2A TOP2B TOP3B TP53 TP53BP2 TP53RK TPM1 TPM2 TPM3 TPM4 TPR TPT1 TPX2 TRADD TRAF3IP3 TRAP1 TRAPPC3 TRIM25 TRIM26 TRIM3 TRIOBP TRIP10 TRIP12 TRIP13 TRIP6 TRMT1 TRMT112 TRMT2A TRRAP TSFM TSLIG3A TSLIG3B TSN TSR1 TTC3 TTI1 TTN TUBA1B TUBA1C TUBA4A TUBB2A TUBB3 TUBB4A TUBB4B TUBB6 TUBG2 TUBGCP2 TUBGCP3 TXLNA TXN TXNDC17 TXNDC5 TXNL1 TXNRD1 U2AF1 U2AF2 U2SURP UBA1 UBA5 UBA52 UBAP2 UBAP2L UBE2D3 UBE2I UBE2K UBE2L3 UBE2M UBE2N UBE2S UBE2V2 UBE3A UBL4A UBR4 UBTF UBXN1 UBXN6 UCHL3 UCHL5 UFD1 UFM1 UGDH UGGT1 UGP2 UHRF1 UMPS UNC45A UPF1 UQCRC1 UQCRC2 UROD USP14 USP15 USP24 USP39 USP6NL USP9X UTP14A UTP18 UTP20 UTP4 UTRN UVRAG VAMP3 VAMP8 VAPA VAPB VASN VASP VAT1 VAV2 VBP1 VCAN VCL VCP VCPIP1 VDAC3 VIM VPS16 VPS18 VPS25 VPS26A VPS26B VPS28 VPS29 VPS35 VPS36 VPS37B VPS37C VPS45 VPS4A VPS4B VPS51 VRK1 VTA1 WARS1 WASF2 WASHC1 WASHC5 WASL WDR1 WDR74 WDR77 WDR82 WHR1 WNK1 XAB2 XPO1 XPO5 XPO7 XPOT XPR1 XRCC5 XRCC6 XRN1 XRN2 YARS1 YBX1 YBX3 YES1 YPEL5 YTHDF2 YWHAB YWHAE YWHAG YWHAH YWHAQ YWHAZ ZC3H15 ZNF207 ZNF326 ZNF593 ZNF598 ZNF622 ZNHIT6 ZW10 ZWILCH ZWINT ZYX
Column: NIHMS65191-supplement-Supplementary_Table_15.xlsx-a_Fig_1f-Unnamed_3; NIHMS65191-supplement-Supplementary_Table_15.xlsx-b_Supplementary_Fig_2b-Unnamed_3
Caption: **P < 0.01, ****P < 0.0001; Kruskal–Wallis test with Dunn’s post hoc correction (see **Supplementary Table 15**)

Genes (30): ACTB ACTN1 ANXA1 ARHGEF7 CSK FBLIM1 FERMT2 FHL2 FHL3 FLNA FLNC ILK ITGAV ITGB1 ITGB3 LASP1 LIMS1 P4HB PALLD PDLIM1 PPIB PTK2 PXN TES TGFB1I1 TNS3 TRIP6 VASP VCL ZYX
Column: NIHMS65191-supplement-Supplementary_Table_6.xlsx-Supplementary_Table_6-Supplementary_Table_6_Reported_interactions_between_consensus_adhesome_proteins
Caption: network, interactions between proteins were scored according to the level of supporting experimental evidence (**Supplementary Table 6**)

Genes (37): ACTN1 ACTN4 ARHGEF7 CALD1 CNN2 CSK FBLIM1 FHL2 FHL3 FLNC GIT2 ILK IQGAP1 ITGA5 ITGB1 ITGB3 LASP1 LPP PALLD PARVA PDLIM1 PDLIM5 PDLIM7 PLS3 PTK2 PXN RSU1 SORBS1 SORBS3 TES TGM2 TLN1 TNS3 TRIP6 VASP VCL ZYX
Column: NIHMS65191-supplement-Supplementary_Table_6.xlsx-Supplementary_Table_6-Unnamed_1
Caption: network, interactions between proteins were scored according to the level of supporting experimental evidence (**Supplementary Table 6**)

Genes (2227): AAAS AAR2 AARS1 AASDHPPT AATF ABCD3 ABCE1 ABCF1 ABCF2 ABCF3 ABI3 ABL1 ABT1 ACACA ACAD9 ACAT1 ACIN1 ACLY ACOT13 ACOT9 ACP1 ACSM3 ACTBL2 ACTC1 ACTG1 ACTL6A ACTN1 ACTN4 ACTR1A ACTR2 ACTR3 ADAMTSL4 ADAR ADD1 ADD3 ADNP ADRM1 AFDN AFG3L2 AGFG1 AGK AGO2 AGO3 AGPS AGTRAP AHCTF1 AHCY AHCYL1 AHNAK AIFM1 AIFM2 AIMP1 AIMP2 AIP AK2 AKAP8L AKR1C1 ALDH18A1 ALDOA ALDOC ALKBH4 ALYREF ANAPC1 ANAPC10 ANAPC4 ANAPC5 ANAPC7 ANK1 ANK3 ANKHD1 ANKRD17 ANP32A ANP32B ANP32E ANXA1 ANXA11 ANXA2 ANXA5 ANXA6 ANXA7 AP1B1 AP1G1 AP1M1 AP2A1 AP2A2 AP2B1 AP2M1 AP2S1 AP3B1 AP3D1 AP3M1 AP3S1 APEX1 API5 APOBEC3B APOBEC3C APOBEC3G APOE APRT AQR ARCN1 ARF1 ARF6 ARGLU1 ARHGDIA ARHGEF1 ARHGEF2 ARID1A ARID2 ARL1 ARL15 ARL2 ARL8B ARPC1A ARPC1B ARPC2 ARPC3 ARPC4 ARPC5L ASCC1 ASCC2 ASCC3 ASH1L ASNS ASPM ATAD2 ATAD3A ATAD3B ATIC ATP1A1 ATP1B3 ATP2A2 ATP5F1A ATP5F1B ATP5F1C ATP5F1E ATP5IF1 ATP5ME ATP5MG ATP5PB ATP5PD ATP5PO ATP6V0A1 ATP6V0A2 ATP6V0D1 ATP6V1A ATP6V1B2 ATP6V1C1 ATP6V1E1 ATP6V1F ATR ATXN10 ATXN2 ATXN2L AURKB AZU1 BAG2 BAG6 BAIAP2 BAZ1A BAZ1B BAZ2A BCAS2 BCCIP BCKDK BCLAF1 BCR BLVRA BMP2K BMS1 BOLA2 BOP1 BPIFA1 BPTF BRIX1 BSG BTF3 BTF3L4 BTK BUB3 BUD23 BYSL BZW1 BZW2 C1QBP CAB39 CABIN1 CACYBP CAD CALM1 CAMK2G CAND1 CANX CAP1 CAPN1 CAPNS1 CAPRIN1 CAPZA1 CAPZA2 CAPZB CARM1 CASP14 CAT CAVIN1 CBFB CBX1 CBX3 CBX5 CBX8 CCAR1 CCAR2 CCDC12 CCDC124 CCDC137 CCDC47 CCDC59 CCDC86 CCNA2 CCNB1 CCNH CCNK CCNY CCT2 CCT3 CCT4 CCT5 CCT6A CCT7 CCT8 CD2AP CD2BP2 CD59 CDC23 CDC27 CDC37 CDC40 CDC42BPA CDC45 CDC5L CDC73 CDCA5 CDCA8 CDK1 CDK11B CDK12 CDK2 CDK5 CDK5RAP3 CDK7 CDK9 CDYL CEBPZ CELF1 CELF2 CENPF CENPP CENPV CEP170 CFAP20 CFL1 CGN CHAF1B CHCHD3 CHD1 CHD1L CHD4 CHD7 CHD8 CHEK1 CHERP CHID1 CHLSN CHMP1A CHMP1B CHMP2A CHMP4B CHTOP CIRBP CISD2 CIT CIZ1 CKAP5 CLASP1 CLASP2 CLIC1 CLINT1 CLNS1A CLP1 CLPB CLPX CLTA CLTB CLTC CLUH CMAS CMBL CMPK1 CMSS1 CMTM6 CMTR1 CNN1 CNN2 CNOT1 CNOT10 CNOT12 CNOT2 CNOT3 CNOT6L CNOT7 CNOT9 COIL COL15A1 COL18A1 COL1A2 COL4A1 COLGALT1 COPA COPB1 COPB2 COPE COPG1 COPG2 COPS3 COPS5 COPS6 COPS8 COQ6 CORO1B CORO1C CORO2A COX4I1 COX5A COX5B COX6B1 COX6C COXFA4 CPNE3 CPOX CPSF1 CPSF2 CPSF3 CPSF4 CPSF6 CPSF7 CRKL CRNKL1 CRYZ CS CSDE1 CSE1L CSNK1A1 CSNK1D CSNK1G3 CSNK2A1 CSNK2A2 CSNK2B CSRP1 CSTA CSTB CSTF1 CSTF2 CSTF2T CSTF3 CTBP1 CTNNBL1 CTNND1 CTPS1 CTR9 CTSG CTTN CUL1 CWC15 CWC22 CWC27 CWF19L1 CYBRD1 CYC1 CYCS CYFIP1 DAB2 DAD1 DAP3 DARS1 DARS2 DAZAP1 DBN1 DBNL DBT DCAF13 DCAF7 DCD DCTN2 DCTN3 DCUN1D5 DCXR DDB1 DDOST DDRGK1 DDT DDX1 DDX10 DDX17 DDX18 DDX19A DDX20 DDX21 DDX23 DDX24 DDX27 DDX39A DDX39B DDX3X DDX41 DDX42 DDX46 DDX47 DDX49 DDX5 DDX50 DDX51 DDX52 DDX54 DDX55 DDX56 DDX6 DECR1 DECR2 DEK DHCR24 DHFR DHX15 DHX16 DHX29 DHX30 DHX33 DHX35 DHX36 DHX37 DHX38 DHX57 DHX8 DHX9 DIAPH1 DIDO1 DIMT1 DIP2B DIS3 DKC1 DLAT DLD DLST DNAAF5 DNAH14 DNAJA1 DNAJA2 DNAJA3 DNAJB1 DNAJB11 DNAJB4 DNAJB6 DNAJC10 DNAJC11 DNAJC19 DNAJC2 DNAJC7 DNAJC8 DNAJC9 DNM2 DNMT1 DNTTIP2 DOCK11 DOCK8 DOCK9 DPM1 DPYSL2 DRAP1 DRG1 DRG2 DSG1 DSP DSTN DUSP12 DUT DYNC1H1 DYNC1LI1 DYNLL1 DYNLL2 DYNLT1 EBNA1BP2 ECH1 ECHS1 ECI2 ECPAS EDC4 EDF1 EEA1 EED EEF1A1 EEF1A2 EEF1B2 EEF1D EEF1E1 EEF1G EEF2 EFR3A EFTUD2 EHD1 EHD2 EHD4 EHHADH EIF1 EIF1AD EIF1AX EIF2A EIF2AK2 EIF2B1 EIF2B2 EIF2B3 EIF2B4 EIF2B5 EIF2D EIF2S1 EIF2S2 EIF2S3 EIF3A EIF3B EIF3C EIF3D EIF3E EIF3F EIF3G EIF3H EIF3I EIF3J EIF3K EIF3L EIF3M EIF4A1 EIF4A2 EIF4A3 EIF4B EIF4E EIF4E2 EIF4G1 EIF4G2 EIF4G3 EIF4H EIF5 EIF5A EIF5B EIF6 ELAVL1 ELOB ELOC ELP1 ELP3 ELP6 EMC1 EMC2 EMC3 EMC4 EMC6 EMC7 EMC8 EMD EMG1 EML4 ENDOG ENO1 ENO3 ENY2 EP300 EP400 EPB41 EPB41L2 EPN1 EPRS1 EPS15 EPS15L1 ERAL1 ERCC2 ERCC3 ERH ERI1 ERLIN2 ERP44 ESCO2 ESS2 ESYT1 ESYT2 ETF1 ETFA ETFB EWSR1 EXOC1 EXOC2 EXOC3 EXOC3L2 EXOC4 EXOC5 EXOC6 EXOC8 EXOSC1 EXOSC10 EXOSC2 EXOSC3 EXOSC4 EXOSC5 EXOSC6 EXOSC7 EXOSC8 EXOSC9 EZH2 EZR FAM120A FAM50A FANCD2 FANCI FAR1 FARSA FARSB FASN FASTKD4 FAU FBL FBXL12 FCF1 FCHO1 FCHO2 FDFT1 FDXR FECH FEN1 FERMT3 FGB FGG FH FHL3 FHOD1 FIBP FIP1L1 FKBP1A FKBP3 FKBP4 FKBP5 FLG2 FLII FLNA FLNB FLNC FLOT1 FLOT2 FN1 FN3K FRG1 FRYL FSAF1 FSCN1 FTH1 FTL FTSJ3 FUBP1 FUBP3 FUS FXR1 FXR2 FYTTD1 G3BP1 G3BP2 G6PD GABARAPL2 GAL GALE GANAB GAPDH GAPVD1 GAR1 GART GATAD2A GATAD2B GCLM GCN1 GDF15 GDI2 GEMIN4 GEMIN5 GEMIN6 GID8 GIGYF2 GINS1 GINS3 GINS4 GLE1 GLO1 GLRX3 GLUD1 GLUD2 GLYR1 GMPS GNAI2 GNAI3 GNAS GNB1 GNB1L GNG12 GNG5 GNL1 GNL2 GNL3 GOLGA2 GOLGA7 GOT2 GP1BB GPD2 GPI GPKOW GRAP2 GRB10 GRB2 GRPEL1 GRWD1 GSE1 GSN GSPT1 GSTK1 GSTO1 GSTP1 GTF2A2 GTF2B GTF2F1 GTF2F2 GTF2H1 GTF2H2 GTF2H3 GTF2H4 GTF2I GTF3C1 GTF3C3 GTF3C4 GTF3C5 GTPBP1 GTPBP2 GTPBP4 GTSF1 H1-10 H1-2 H1-4 H1-5 H2AC18 H2AC21 H2AX H2AZ2 H2BC1 H2BC17 H2BC9 H3C2 H4C7 HADHA HADHB HARS2 HAT1 HAUS1 HAUS4 HAUS5 HAX1 HBA1 HBB HBE1 HBG1 HBG2 HBS1L HBZ HCFC1 HDAC1 HDAC2 HDLBP HEATR1 HELZ HELZ2 HERC2 HIC2 HIP1R HIRA HK2 HLTF HMBS HMGA1 HMGA2 HMGB1 HMGB2 HMGB3 HMGCS1 HMMR HNRNPA0 HNRNPA1 HNRNPA2B1 HNRNPA3 HNRNPAB HNRNPC HNRNPD HNRNPDL HNRNPF HNRNPH1 HNRNPH2 HNRNPH3 HNRNPK HNRNPL HNRNPLL HNRNPM HNRNPR HNRNPU HNRNPUL1 HNRNPUL2 HOXB9 HP1BP3 HPCAL1 HPRT1 HRNR HS2ST1 HSD17B10 HSD17B12 HSD17B4 HSP90AA1 HSP90AB1 HSP90B1 HSPA14 HSPA1A HSPA4 HSPA4L HSPA5 HSPA8 HSPA9 HSPB1 HSPBP1 HSPD1 HSPE1 HSPG2 HSPH1 HTATSF1 HUWE1 IARS1 IDH2 IDH3B IDI1 IFITM3 IGF2BP1 IGF2BP2 IGF2BP3 IGF2R IK ILF2 ILF3 ILK ILKAP IMMT IMP3 IMP4 IMPA1 IMPDH2 INCENP INPPL1 INTS1 INTS10 INTS11 INTS13 INTS14 INTS6 INTS9 IPO4 IPO5 IPO7 IPO9 IQGAP1 IQGAP2 IQGAP3 IRGC ISG20L2 IST1 ISY1 ITGA4 ITGA5 ITGAV ITGB1 ITPR1 ITSN2 JMJD6 JUP KANK2 KARS1 KDM1A KDM2A KDM3B KDM5B KEAP1 KHDRBS1 KHSRP KIAA1143 KIDINS220 KIF14 KIF18B KIF20B KIF22 KIF2A KIF2C KIF4A KIF5B KIFC1 KPNA2 KPNA3 KPNA4 KPNA6 KPNB1 KPRP KRR1 KRT1 KRT10 KRT13 KRT14 KRT16 KRT17 KRT18 KRT19 KRT2 KRT33A KRT4 KRT5 KRT6A KRT6B KRT73 KRT77 KRT78 KRT8 KRT84 KRT85 KRT86 KRT9 KTI12 KTN1 LAMTOR2 LANCL1 LANCL2 LARP1 LARP4 LARP4B LARS1 LAS1L LASP1 LATS1 LBR LCP1 LCP2 LDHA LDHB LDLRAP1 LEMD2 LEMD3 LGALS1 LGALS8 LIG1 LIG3 LIMA1 LIMS1 LIN28B LIN7C LLPH LMNA LMNB1 LMNB2 LONP1 LRPPRC LRRC47 LRRC57 LRRC59 LRWD1 LSG1 LSM12 LSM14A LSM2 LSM3 LSM4 LSM6 LSM7 LTBP1 LTF LTN1 LTV1 LUC7L LUC7L2 LUC7L3 LYAR LYN LYPLA1 LYPLA2 LYRM4 LYRM7 LYZ MACF1 MACROH2A1 MAD2L1 MAFG MAGEB1 MAGEB2 MAGI1 MAGOHB MAGT1 MAK16 MAN2A1 MAP1A MAP1B MAP4 MAP4K4 MAP7D1 MAPK1 MAPKAPK2 MAPRE1 MAPRE2 MARCKSL1 MAT2A MAT2B MATR3 MB MBD3 MBNL1 MCM2 MCM3 MCM3AP MCM4 MCM5 MCM6 MCM7 MCRIP1 MCRIP2 MCTS1 MCU MDC1 MDH1 MDH2 MDN1 MED12 MED14 MED20 MED22 MED23 MED27 METAP1 METTL13 MFAP1 MFGE8 MGST2 MIF MIOS MITD1 MKI67 MKRN2 MLF2 MMAB MMGT1 MOGS MORC2 MORC3 MORF4L1 MOV10 MPG MPHOSPH10 MPHOSPH6 MPO MPP1 MRE11 MRM1 MRM3 MRPL11 MRPL12 MRPL13 MRPL14 MRPL15 MRPL17 MRPL19 MRPL22 MRPL3 MRPL4 MRPL43 MRPS14 MRPS15 MRPS16 MRPS17 MRPS2 MRPS21 MRPS22 MRPS23 MRPS25 MRPS27 MRPS28 MRPS31 MRPS34 MRPS6 MRPS7 MRPS9 MRTO4 MSH2 MSH3 MSH6 MSI2 MSN MT-CO2 MTA1 MTA2 MTA3 MTCH2 MTDH MTHFD1 MTHFD1L MTHFD2 MTOR MTPAP MTPN MTREX MTX2 MVB12A MVK MXRA5 MYBBP1A MYCBP MYCBP2 MYH10 MYH4 MYH9 MYL12B MYL4 MYL6 MYO18A MYO1C MYO1D NAA10 NAA15 NAA25 NAA38 NAA50 NACA NACC1 NAP1L1 NAP1L4 NAPA NAPG NARS1 NASP NAT10 NBAS NBN NCAPD2 NCAPD3 NCAPG NCAPG2 NCBP1 NCBP2 NCDN NCKAP1 NCLN NCOA5 NCOR1 NDC1 NDC80 NDUFA10 NDUFA2 NDUFA5 NDUFA6 NDUFA7 NDUFA9 NDUFB1 NDUFB10 NDUFB3 NDUFB4 NDUFC2 NDUFS1 NDUFS2 NDUFS3 NDUFS4 NDUFS7 NDUFV1 NDUFV2 NECAP2 NEK7 NELFB NELFCD NEMF NF1 NGDN NGLY1 NHERF1 NHERF2 NHP2 NIBAN2 NIFK NIN NIP7 NIPBL NIPSNAP1 NIPSNAP2 NIPSNAP3A NKRF NLE1 NMD3 NME2 NMNAT1 NMT1 NOB1 NOC2L NOC3L NOC4L NOL10 NOL11 NOL6 NOL7 NOL9 NOLC1 NONO NOP10 NOP14 NOP16 NOP2 NOP53 NOP56 NOP58 NOP9 NOSIP NPLOC4 NPM1 NPM3 NQO1 NR2F6 NRDC NRM NSA2 NSF NSMCE3 NSUN2 NSUN4 NSUN5 NT5DC2 NTPCR NUCLEOLIN NUDC NUDCD2 NUDT16L1 NUDT21 NUDT4 NUDT5 NUFIP2 NUMA1 NUP107 NUP133 NUP153 NUP155 NUP160 NUP188 NUP205 NUP210 NUP214 NUP35 NUP37 NUP43 NUP50 NUP54 NUP58 NUP62 NUP85 NUP88 NUP93 NUP98 NUSAP1 NVL NXF1 NXT1 OAT OGDH OGT OLA1 OPA1 ORC3 ORC4 ORC5 ORC6 OSBP OSBPL3 OSBPL8 OSTC OXSR1 P2RY11 P3H1 P4HB PA2G4 PABPC1 PABPC4 PABPN1 PACSIN2 PAF1 PAFAH1B3 PAICS PAK1IP1 PAM16 PARK7 PARN PARP1 PARVB PAXBP1 PBK PBRM1 PCBD1 PCBD2 PCBP1 PCBP2 PCF11 PCID2 PCM1 PCMT1 PCNA PDAP1 PDCD10 PDCD11 PDCD4 PDCD5 PDCD6 PDCD6IP PDHA1 PDHB PDIA3 PDIA4 PDIA5 PDIA6 PDK1 PDLIM1 PDLIM4 PDLIM5 PDLIM7 PDS5A PDS5B PEF1 PELO PELP1 PES1 PFDN1 PFDN2 PFDN6 PFKFB2 PFKL PFKM PFKP PFN1 PGAM5 PGD PGK1 PGRMC1 PHB1 PHB2 PHF3 PHF5A PHF6 PHGDH PHIP PHLDB1 PI4KA PICALM PIEZO1 PIGK PIH1D1 PIK3R4 PIN1 PIN4 PINX1 PIP4K2A PITHD1 PKLR PKM PKP3 PLEC PLK1 PLOD1 PLOD3 PLRG1 PLXNB2 PMPCB PMVK PNKP PNN PNO1 PNPT1 POGZ POLA1 POLB POLD1 POLD2 POLDIP2 POLDIP3 POLE POLR1A POLR1B POLR1C POLR1D POLR1E POLR1G POLR2A POLR2B POLR2C POLR2E POLR2G POLR2H POLR3D POLRMT POP1 POP4 POP7 PPA1 PPFIA1 PPFIBP1 PPIA PPIB PPID PPIE PPIG PPIH PPIL1 PPIL2 PPIL4 PPM1G PPME1 PPP1CA PPP1CB PPP1CC PPP1R10 PPP1R12A PPP1R18 PPP2CA PPP2R1A PPP2R1B PPP2R2A PPP2R5C PPP2R5D PPP4C PPP6C PPWD1 PQBP1 PRAME PRDX1 PRDX2 PRDX3 PRDX6 PREB PRIM2 PRKAA1 PRKACA PRKAG1 PRKAR1A PRKCB PRKDC PRKRA PRMT1 PRMT3 PRMT5 PRP4K PRPF19 PRPF3 PRPF31 PRPF38A PRPF38B PRPF4 PRPF40A PRPF6 PRPF8 PRPS1 PRPS2 PRPSAP2 PRRC2A PRRC2C PSAT1 PSIP1 PSMA1 PSMA2 PSMA3 PSMA4 PSMA5 PSMA6 PSMA7 PSMB1 PSMB2 PSMB3 PSMB4 PSMB5 PSMB6 PSMB7 PSMC1 PSMC2 PSMC3 PSMC3IP PSMC4 PSMC5 PSMC6 PSMD1 PSMD11 PSMD12 PSMD13 PSMD14 PSMD2 PSMD3 PSMD5 PSMD6 PSMD7 PSMD8 PSME3 PSMG1 PSMG2 PSPC1 PSTPIP2 PTBP1 PTBP3 PTCD2 PTCD3 PTDSS1 PTGES2 PTGES3 PTPN1 PTPN23 PTRH2 PUF60 PUM1 PUM2 PUM3 PURA PURB PUS7 PWP1 PWP2 PYCR1 PYCR2 PYCR3 PYM1 QKI QPCTL RAB10 RAB11A RAB13 RAB14 RAB1A RAB21 RAB27A RAB35 RAB5A RAB5C RAB7A RAB8A RABL3 RAC1 RAC2 RACK1 RAD21 RAD23B RAD50 RAE1 RALA RALY RAMAC RAN RANBP1 RANBP2 RANGAP1 RAP1A RAP1B RAP2B RARS1 RAVER1 RBBP4 RBBP5 RBFOX2 RBM10 RBM12 RBM12B RBM14 RBM15 RBM17 RBM22 RBM25 RBM27 RBM28 RBM3 RBM34 RBM38 RBM39 RBM4 RBM42 RBM4B RBM7 RBM8A RBMX RBMXL1 RBP4 RBPJ RCC1 RCC2 RCL1 RCOR1 RECQL REXO4 RFC1 RFC2 RFC3 RFC4 RFC5 RGS10 RHOA RHOG RICTOR RIDA RIF1 RING1 RIOK2 RIOX2 RMND1 RNF138 RNF2 RNF20 RNF213 RNF214 RNF40 RNGTT RNMT RNPS1 RO60 ROCK2 RPA1 RPA2 RPA3 RPAP3 RPF1 RPF2 RPIA RPL10 RPL10A RPL10L RPL11 RPL12 RPL13 RPL13A RPL14 RPL15 RPL17 RPL18 RPL18A RPL19 RPL21 RPL22 RPL23 RPL23A RPL24 RPL26 RPL26L1 RPL27 RPL27A RPL28 RPL29 RPL3 RPL30 RPL31 RPL32 RPL34 RPL35 RPL35A RPL36 RPL36A RPL36AL RPL37A RPL38 RPL4 RPL5 RPL6 RPL7 RPL7A RPL7L1 RPL8 RPL9 RPLP0 RPLP1 RPLP2 RPN1 RPN2 RPP14 RPP30 RPP38 RPRD1A RPRD1B RPRD2 RPS10 RPS11 RPS12 RPS13 RPS14 RPS15 RPS15A RPS16 RPS17 RPS18 RPS19 RPS19BP1 RPS2 RPS20 RPS21 RPS23 RPS24 RPS25 RPS26 RPS27 RPS27A RPS27L RPS28 RPS29 RPS3 RPS3A RPS4X RPS5 RPS6 RPS7 RPS8 RPS9 RPSA RRAS2 RRBP1 RREB1 RRM1 RRM2 RRP1 RRP12 RRP15 RRP1B RRP7A RRP9 RRS1 RSL1D1 RSU1 RUNX1 RUVBL1 RUVBL2 S100A11 S100A6 S100A8 S100A9 SACK1D SACM1L SAFB SAFB2 SAMM50 SAP18 SAP30BP SAR1A SART1 SART3 SATB2 SBDS SBNO1 SCAF11 SCAF4 SCAF8 SCAMP3 SCFD1 SCFD2 SCRIB SCYL2 SDAD1 SDCBP SDHB SEC13 SEC22B SEC23A SEC23B SEC23IP SEC24B SEC24C SEC31A SEC61A1 SEC61B SEH1L SEPTIN11 SEPTIN7 SEPTIN8 SEPTIN9 SERBP1 SERF2 SERPINB1 SERPINB6 SERPINB9 SERPINH1 SET SF1 SF3A1 SF3A2 SF3A3 SF3B1 SF3B2 SF3B3 SF3B4 SF3B5 SF3B6 SFPQ SGPL1 SH3GL1 SHMT2 SHOC2 SIN3A SIPA1 SKIC8 SKP1 SKP2 SLC25A1 SLC25A11 SLC25A3 SLC25A5 SLC25A6 SLC27A4 SLC2A1 SLIRP SLTM SLX9 SMAP2 SMARCA2 SMARCA4 SMARCA5 SMARCAL1 SMARCB1 SMARCC1 SMARCC2 SMARCD1 SMARCD2 SMARCE1 SMC1A SMC2 SMC3 SMC4 SMC5 SMC6 SMCHD1 SMG1 SMG7 SMNDC1 SMPD4 SMU1 SNAP23 SNAP29 SNAPC4 SND1 SNIP1 SNRNP200 SNRNP27 SNRNP40 SNRNP70 SNRPA SNRPA1 SNRPB SNRPB2 SNRPD1 SNRPD2 SNRPD3 SNRPE SNRPF SNRPG SNU13 SNW1 SNX3 SNX9 SON SPAG5 SPC24 SPC25 SPCS2 SPCS3 SPOUT1 SPTA1 SPTAN1 SPTB SPTBN1 SRCAP SREK1 SRI SRM SRP14 SRP19 SRP54 SRP68 SRP72 SRP9 SRPK1 SRPRA SRPRB SRRM1 SRRM2 SRRT SRSF1 SRSF10 SRSF11 SRSF2 SRSF3 SRSF4 SRSF5 SRSF6 SRSF7 SRSF9 SS18L2 SSB SSBP1 SSR1 SSR3 SSR4 SSRP1 SSX2 ST13 STAG2 STAT5A STAU1 STAU2 STEEP1 STIP1 STMN1 STOM STOML2 STON2 STRAP STRBP STT3A STT3B STUB1 STX12 STX4 STXBP2 SUB1 SUGP2 SUGT1 SUMO1 SUN2 SUPT16H SUPT4H1 SUPT5H SUPT6H SUPV3L1 SURF6 SUZ12 SYMPK SYNCRIP SYNGR2 TAF15 TAF2 TAGLN2 TALDO1 TAOK3 TARBP2 TARDBP TARS1 TASOR TBCA TBCE TBL1XR1 TBL2 TBL3 TBP TCAF1 TCEA1 TCERG1 TCOF1 TCP1 TDP2 TECR TENT2 TEX10 TFAM TFB1M TFB2M TFCP2 TFIP11 TFPI TFRC TGFB1 TGM2 THOC1 THOC2 THOC3 THOC5 THOC6 THOC7 THRAP3 THYN1 TIA1 TIAL1 TIMM13 TIMM50 TIMM8B TIMP3 TJP1 TK1 TKT TLN1 TLN2 TMA16 TMCO1 TMED10 TMEM131L TMEM209 TMEM214 TMEM33 TMEM43 TMOD1 TMOD3 TMPO TNIK TNPO1 TNPO3 TNRC6B TOE1 TOMM20 TOMM34 TOMM40 TOMM70 TOP1 TOP2A TOP2B TOP3B TOR1AIP1 TPI1 TPM3 TPR TPX2 TRA2A TRA2B TRAP1 TRAPPC1 TRAPPC3 TRAPPC4 TRAPPC5 TRIM25 TRIM27 TRIM28 TRIM33 TRIP4 TRIR TRMT1 TRMT10C TRMT112 TRMT1L TRMT2A TRMT6 TRRAP TSG101 TSLIG2 TSLIG3A TSLIG3B TSN TSNAX TSR1 TTC4 TTC9C TTI2 TTLL12 TTN TUBA1B TUBA1C TUBB TUBB2A TUBB4B TUBB6 TUBG1 TUBGCP2 TUBGCP4 TUFM TUSC3 TWF2 TXLNA TXN TXNDC5 TXNIP TXNL1 TYMS U2AF1 U2AF2 U2SURP UAP1 UBA1 UBAP2 UBAP2L UBE2D3 UBE2I UBE2K UBE2L3 UBE2M UBE2N UBL4A UBL5 UBR4 UBR5 UBTF UCHL5 UCK2 UFD1 UFL1 UHRF1 UPF1 UPF2 UQCRB UQCRC1 UQCRC2 URB1 URB2 USF3 USO1 USP10 USP14 USP15 USP24 USP34 USP39 USP48 USP7 USP9X UTP11 UTP14A UTP15 UTP18 UTP20 UTP25 UTP4 UTP6 VAMP3 VAMP7 VAMP8 VAPA VAPB VARS1 VASP VBP1 VCAM1 VCL VCP VDAC1 VDAC2 VDAC3 VIM VIRMA VPS16 VPS18 VPS26A VPS28 VPS29 VPS33A VPS35 VPS37B VPS4A VRK1 VRK2 VTA1 WARS1 WASHC5 WBP11 WDHD1 WDR1 WDR12 WDR18 WDR3 WDR33 WDR36 WDR43 WDR46 WDR48 WDR5 WDR55 WDR70 WDR74 WDR75 WDR77 WDR82 WRN WRNIP1 WTAP XAB2 XPO1 XPO5 XPO7 XPR1 XRCC1 XRCC5 XRCC6 XRN1 XRN2 XTBD1 YARS1 YARS2 YBX1 YBX3 YEATS4 YES1 YLPM1 YME1L1 YTHDC1 YTHDC2 YTHDF1 YTHDF2 YTHDF3 YWHAB YWHAE YWHAG YWHAH YWHAQ YWHAZ YY1 ZC3H11A ZC3H14 ZC3H15 ZC3H4 ZC3H7A ZC3HAV1 ZCCHC3 ZCCHC8 ZCCHC9 ZFC3H1 ZFR ZMYM2 ZNF326 ZNF385A ZNF451 ZNF512 ZNF598 ZNF622 ZNF638 ZNHIT2 ZW10 ZYX
Column: NIHMS65191-supplement-Supplementary_Table_11.xlsx-Supplementary_Table_11-Unnamed_1
Caption: identify the temporal dynamics of IACs, we characterised their composition during assembly and disassembly32 (**Supplementary Tables 11**)

Paper: PMC4663675 (part 3 of 4)
